Paper: PMC11618195
Gene lists read by software from the paper's tables and supplementary files (Rummagene). Names were converted to human gene symbols, whatever the organism studied; row order is not kept.

Column: 787_2024_2425_MOESM1_ESM.pdf-13-Unnamed_0
Genes (5): RPS25 RPS26 RPS27 RPS28 RPS29

Column: 787_2024_2425_MOESM1_ESM.pdf-15-Unnamed_0
Genes (5): RPS15 RPS16 RPS17 RPS18 RPS19
